Paper: PMC7612139 (part 3 of 3)
Gene lists read by software from the paper's tables and supplementary files (Rummagene). Names were converted to human gene symbols, whatever the organism studied; row order is not kept.

Column: EMS137571-supplement-Table_S5.xlsx-Table_S5B-Unnamed_5
Caption: VitD-induced genes were significantly enriched in the transcriptomes of wildtype cells (Fig. 6h and **Table S5a**)
Genes (248): SIGLEC6 CYP24A1 FBLN7 CAVIN2 PIK3R6 LIM2 TSPAN33 HOMER2 FUT7 LIF CHURC1-FNTB TACSTD2 CXCL8 BCL6 IL26 SLAMF7 CD79A GLDC APOE TSPAN2 CCR8 CRABP2 BMP8B VANGL1 GADD45B CHST7 ENTPD1 CLIC3 TMCC2 TSKU DMD KIAA1671 TRIM15 BMP8A IDO1 SIRPG ZC3H12C CD300LF ADGRE1 RPP40 JAML TRAK1 MZB1 CYP1A1 GZMB ABTB2 CCL22 FRMD4B ABCA2 CITED1 GJA1 SRGN ADHFE1 TENT5A CHN1 CCR2 CYP1B1 IL2 MPHOSPH6 CRB3 CHRM4 CD40 PLXNB2 CCL2 RDH10 ITGAM HAVCR2 GMPR TAC1 IL1B CCL4L2 SSTR3 CD14 FFAR2 MDK MARCKS SHF EEPD1 PDCD1LG2 IL3 OXCT2 PYCARD COL6A3 IL6 RAB37 RGS3 ZNF443 OSM IL22 STARD8 CTSL CMTM5 ARSG ZHX2 CD9 COXFA4L3 CYTIP LAMB3 HTRA3 FLVCR2 CD68 FYCO1 SEMA6B BTLA RNF125 KCNK5 CHRNA6 TENT5C GAB2 INTS6L LRRC32 HEMK1 SPATS2L PGM2L1 TRIM10 GPR55 CDCA7L RORC CAVIN1 BCL7A IDH2 RGS9 RTTN PRG4 THY1 CD59 HPGD VPS37B TUBB2A TRIM31 NTRK1 IL17F SPINT2 PPP1R14A STX3 KDM1B CSF2 CXCL9 EGFL8 PI3 PRR29 BBS12 HSD11B1 TIMP3 S100A8 FOSL2 BCAR3 CXCL10 CD38 CEBPD S100A9 IL9 BTBD19 DNAJC6 GGACT SAMD3 PDE4A GNRH2 BEND5 EPS8 CA2 IL21 SERPINB2 GADD45A IL13 SIGLEC12 CD28 SLC26A4 ATP12A PLXNC1 OSBP2 ATP8B4 ARHGAP5 BACH2 RHOB TREM1 HBB SLC16A6 TMC6 MEF2B CXCR6 MYRF ID3 CSF1 GEM HMSD FSCN1 SYNGR3 NUGGC MELTF NRIP1 TAGAP LMNA SLC16A2 NFE2 IGLL1 PDE1B SPIN4 CD200 IL12RB2 PPFIBP1 GP1BA ANKRD22 SAYSD1 FES DENND6B CD302 PLEKHN1 TTC39A ST3GAL1 RILP ARHGAP18 SMOX GPR35 IFNG GPR34 SDR42E1 ORM1 SLC39A8 RFPL2 FBP1 FCER1G G0S2 SPATA24 HRH1 DOC2B PUS10 CXCL11 UCP3 ABTB3 CRTAP PYGL ADAMTS14 NAPSA MAMLD1 IL4 SERPINB1 MSI1 ZNF563 PPAN-P2RY11 FOXB1 IL5 IGFBP7 RIPK2 TWIST1 SLC37A2 YWHAQ FASLG

Column: EMS137571-supplement-Table_S8.xlsx-Table_S8-Table_S8_Genesets_used_for_GSEA_analysis_and_Module_score_calculations_throughout_the_paper
Caption: regulated genes obtained from GSE4597538. All gene lists used in this manuscript are in **Table S8**
Genes (247): SERPINE2 HPSE AGFG2 TUBA1A HK1 HLA-G HLX MAN1A1 CYP4F22 LIPA IGF2BP2 ANXA2 MXD1 UNC119B RAB31 LDAF1 CCR5 IQGAP1 KIF9 TNS1 NGLY1 ATP2B1 TRIM5 TIFAB C1QTNF12 MORN4 EXOC6 MAPK3 CYB5R4 CHSY1 LSR TMOD3 CPM PTEN HMGCS1 THEMIS TUBA1C TUBA1B ULBP3 GAB3 HLA-F FILIP1 PADI2 NABP1 PGM1 ST3GAL4 RASSF4 ETV5 APOLD1 CYP51A1 IL18R1 KCNJ8 TBX21 HOPX MYADM LDLR CSF1 ARSB PLD2 EDEM1 C9orf43 PAK6 UCK2 XCR1 SYNGAP1 FKBP5 FXYD7 PYGL SDC3 PPP1R12A GALNS PRNP NACC2 MYD88 PML TNS4 SYTL3 SSR1 CXCR6 ABHD17B CAB39 PRSS57 RTL5 EPSTI1 GPLD1 MBNL1 ASIP GBE1 GALNT7 NONO TRIM46 HLA-A GSTM4 OSBPL8 AHCY SNX9 IL34 FLT4 SLAMF7 LSS REXO5 TMEM106A IFIT2 LRP12 HLA-E GTF2I IFI16 GPNMB CDC50A FURIN LRRC8C FDFT1 PRSS16 FDPS LYSMD2 PICALM LCA5 PPP1R3B TRIM6-TRIM34 LBR IFI44 SNTB2 TBKBP1 DNM1 GADD45G FASLG HLA-B DCUN1D3 SLC7A5 STARD4 HLA-C PTGER3 IL12RB2 GIMAP4 SORD SEMA3F CCDC102A FXYD1 KLRC4 STON2 PRELID2 ITGB5 ACADL CMAS TAP1 GBP3 PHF11 CLIC4 XDH ASNS PIM2 UBE2H RDH11 LRRC27 NLRP1 TM6SF1 PIK3AP1 MSMO1 IFITM2 RER1 TPI1 MAP2K5 PLAC8 KLRC4-KLRK1 ULBP2 YIPF4 C12orf75 ARL5A DNAJC15 FGGY IFNG TMOD2 EMILIN2 SLC68A1 ONECUT2 ARHGEF25 P2RY14 ITIH5 GYG1 RUFY4 SERPINB6 TSPAN3 DPYSL2 NID2 HIF1A TMEM71 MACROH2A1 C1orf21 HMGCR ESPN IFITM3 TAGLN2 P2RX3 TUBB CHST11 ABHD4 PALM GNG2 HSPB6 ELOVL6 GBP2 FBLN1 ULBP1 BRDT MAP6 ELOVL5 RAET1G CCDC136 MAP3K8 NOXRED1 MYL10 RELL1 LNPEP RAET1L ALDH5A1 SCLY CDKN2B ARHGAP18 IFITM1 DNAI4 GNB5 AAGAB MAP3K5 CEBPD SCD KLHL25 CACNA1H PRR36 SSRP1 IFNGR1 KCNAB3 XKR5 EFR3A BUB1B-PAK6 HEXB HECTD1 P4HA2 TRIM34 MGARP COXFA4L3 IRGM SPTBN2 BLTP3B NDNF IL18RAP PLCL2 DHCR7

Column: EMS137571-supplement-Table_S8.xlsx-Table_S8-Unnamed_1
Caption: regulated genes obtained from GSE4597538. All gene lists used in this manuscript are in **Table S8**
Genes (129): AK2 SLFN12L TMEM41B RAB3A FBXO27 CTAGE1 MYO6 CORO7 GLIPR2 PLIN3 GATA3 CALCRL ECM1 LPCAT4 TENT5A ATF5 EPHA2 DOK2 BBS9 KRT18 SLFN12 B3GALT5 PLXNA1 MBOAT1 OIT3 C3orf18 SLC9A6 BMP7 SLC4A7 ARL6IP5 LHFPL6 RASGRP4 EML1 PPP2R5A PMM2 BATF P2RX7 IL4R TRAT1 ST8SIA4 C5 TNFSF13B ITGA7 CTAGE15 SELENOP MAPRE2 NFX1 PPP3CC HUNK MT-ND1 ACAT2 PTGIR GNA15 PRKCZ CST7 CTAGE9 IL4 ADAMTSL4 EPAS1 ADAMTSL3 SV2C ABHD14B MAP2 HPGDS CTSE C16orf54 RAB19 ITGB3 BCAM RNF19B SLC35H1 HS1BP3 CORO7-PAM16 CTAGE8 SLC39A6 FOCAD SLC41A2 SLC4A4 ATP2A3 WFIKKN2 TANC2 SFT2D2 FBXO17 SLCO4A1 MICALL2 PROS1 UBL3 LGMN WTAP UNC80 ICOSLG CNR2 WDFY2 CYP4F8 CTAGE4 NFIL3 SEMA4F RIMOC1 MAN2B1 ZNF280B KIAA2012 CTAGE6 ACOT11 MTA2 NRROS KREMEN2 MT-CYB ADK EMILIN1 RAPSN KLK8 PHLDB1 COL6A2 TEP1 MIA2 XPC PAXBP1 LIMD1 RAP1B MCTP1 AZIN2 GPM6B PPP2R3A FCGRT SGSH C3orf38 CPEB1 ATP1B3 CACNA1C

Column: EMS137571-supplement-Table_S8.xlsx-Table_S8-Unnamed_2
Caption: regulated genes obtained from GSE4597538. All gene lists used in this manuscript are in **Table S8**
Genes (270): HSPA9 LPXN SKP2 EHD4 IL17F GATM PUS7 CA13 PAQR8 TLN2 NEU3 SLC25A13 STX12 MCM10 SLC39A14 STK35 ZC3H12D ZIK1 WDR75 BMERB1 CPOX CUBN PALB2 TXLNA LRRC59 HSPH1 NUP93 CSE1L SERPINE1 CLDND1 POLE SLC4A8 DHFR2 ENPP2 PKHD1L1 ATP2A2 PGF MPHOSPH6 PRKCI CAPSL DNTTIP2 PTGFRN ANKRD34B RBIS UBE2Q2 GPRASP3 N4BP1 TRIM9 ARMCX6 ZNF25 EXO1 ORC6 DDX1 TGS1 ZWINT FRMD6 KATNBL1 TAF2 SHMT1 KNOP1 LGR4 GLS2 LYAR IRF4 GEMIN6 CDKL3 CDK6 PPP1R14C FKTN SCN4B TRAPPC13 GCNT2 JPT2 SLC43A3 DENND2C TLCD3A TBC1D24 TNIP2 MAPDA ORC1 LRP1 FUBP1 EMP1 ITPA STXBP4 NUP85 CPD ASIC3 CCP110 SLC12A2 SMIM3 RHOT1 IL2 EZH2 PSME3 USP49 NEXN MAK16 NSF CA5B CEP170 ABI3 DSEL FNIP2 ATP6V0D2 FASTKD3 B3GALNT2 PFAS RDX GNL3 DNA2 ADARB1 CDH10 IL2RA RIN2 PRIM1 SLC7A6 NAA16 ST13 MAT2A DTL SLC39A1 CTSC GFPT2 KIF3B DOCK3 CDC42BPB XRCC2 TMTC3 TIMM21 RAD51AP1 PPAT PRR5L RBBP8 CHEK1 FANCA GOLM1 FER1L6 RORA NCKAP1 FNBP1L TDRKH APLP2 UCHL5 NOC3L ZWILCH DLG2 NUDT5 LBP ATXN10 TFRC CAMKK2 NFXL1 PAX6 PAK1IP1 MYO3B TMTC2 IL21 PPP2R1B SLC19A2 SGK1 NYNRIN CTPS1 MYH11 CPSF2 DIS3 WDHD1 FABP5 AHR CENPU BRIX1 RSKR LIG1 FAM217B ZFTA HNRNPR DYRK4 ARHGEF19 PRELID3B MCM3 TRIM37 NCBP2 TSLIG3A CYP1B1 DST WDFY4 DHFR NUDCD1 NUP155 SMARCC1 JRKL MAP3K20 SF3B6 CUL1 FAM131B ABCA5 ADAMTSL5 TNFRSF13B CEP290 GAD2 AKAP1 GPR15 PLOD2 CEP83 POLE3 MYO5A NCS1 POGLUT2 EIF2B3 THAP12 USP46 TFAP2A MIX23 CCNE2 AIDA MCM8 GLCE CCDC137 CDC42BPA HELLS FARP2 SLC9A5 IL17A CCDC112 OSGIN2 AHRR RNMT SSX2IP HNRNPA2B1 NDUFB4 EOGT IPO5 SLC44A1 ARMCX4 TICRR RAD1 KIF5C VMP1 REXO4 TRAF6 ABAT RBMX2 GMFB TGM2 CA12 SYN1 RNASEH2B MPHOSPH10 DEK ZBTB18 TSPAN6 FARSB ADCY4 SH3PXD2B TIMP1 NAA15 PPID NUP133 MALT1 FIGNL1 DHX29 ZNF667 CRISPLD2 INHBA DGCR8 FANCM PLAGL2 DDIAS NASP TPBG

Column: EMS137571-supplement-Table_S8.xlsx-Table_S8-Unnamed_3
Caption: regulated genes obtained from GSE4597538. All gene lists used in this manuscript are in **Table S8**
Genes (262): GMPR TKTL1 IGLL1 TREM1 EPS8 SYNGR3 TRIM31 BTBD19 INSM1 MAPK13 SLC5A3 FOSL2 FBLN7 STARD8 ABTB3 ORM1 CNTNAP1 SPRED2 EPS8L1 VPS37B TACSTD2 IRAK2 KLHL3 TRIM15 SIGLEC12 KLHL11 PALLD CD200 EXOC2 THY1 DYNLT4 SLC43A2 OSBP2 PYCARD PTGDS CYTH4 RAPGEF2 IRF4 ARHGAP5 CCL2 BACH2 IL4 KDM7A RAPH1 IL24 CHST2 GPR84 FOXB1 MNMIP1 FYCO1 CEBPB BIVM-ERCC5 NRN1 SNN G0S2 ELF4 MYRF PLXNB2 CAVIN1 CYP24A1 FCMR RHOU ARSG IL6 TM4SF1 IL2RA PRSS22 CA2 PITPNC1 SMIM3 COL27A1 ST3GAL1 SPTBN4 GLB1L3 MB CCR7 TMC6 DNAI2 GCNT4 HIC1 NAPSA UPK1A ADGRB1 N4BP2 CADM4 AOPEP TUBA8 PYGL ENTPD7 EVL BTLA CD68 ZC3H12C MSX1 LAMB3 CDCA7L BEND5 S100A13 FFAR2 H4C12 DENND6B MZB1 LIM2 MXRA8 TENT5A CD38 GJA1 ST8SIA1 TRAK1 HIPK2 DDX4 STAT3 EPAS1 TLE3 TSPAN2 CXCR5 MPP3 CD28 MUCL1 SCAMP5 GNRH2 FBP1 EPHA10 DGAT2 RPP25 TNFSF8 IL13RA1 GSDMA CCR10 NSG1 MCEMP1 CD79A ABTB2 PRR29 RAB6B CRYBG3 RASAL1 FNIP2 GPR35 PTPRM RFPL2 SERPINB1 PLAC1 TNFRSF8 PERM1 UCP3 PDE4A NLRP3 LHFPL6 ITGB3 INTS6L TTC39A IL13 SERPINA1 SLC37A2 SELENON JUN SLC11A2 RAB37 TMEM8B TENT5C TSKU SARDH CRTAP CAPN12 CITED1 SOCS3 SERPINB6 RGS3 PLEKHN1 LZTS1 CDK5R1 PRKCD RGS9 ID1 ODF1 ELOVL6 IDH2 SMOX CALCB OTUD7A H2BC21 LRRC32 S100A1 PLCL2 BEST4 OXCT2 ATP6V0A4 ZHX2 TMEM213 CTTN IGFBP7 SERINC2 ADGRE5 GEM PALM2AKAP2 DIS3L2 NRIP1 TLE6 MSI1 TRIM10 NFX1 CSF1 TIAM1 HEMK1 IL10 PLK3 ITGAX KDM1B SPATS2L CTSL COXFA4L3 KSR1 ECSCR CDH23 AQP9 ABCA1 PHC2 MTMR12 CYP1A1 BMP8B TRIB1 BCL7A SIRPG ATG9B NFE2 CLIC3 STING1 PLXNC1 CRADD SLC16A6 LRP12 AGBL2 EGR4 CUX1 UBASH3B SLC26A4 IL5 ADHFE1 FFAR3 CYS1 SSBP3 ADGRE1 SDR42E1 SLC16A2 CD7 BMP8A TIMP3 SOD2 CD14 GIPR HTRA3 VWA7 SIPA1L2 CHST7 CRB3 ITGAM SLC25A23 CTLA4 SEMA6B DPYSL4 RASL11B

Column: EMS137571-supplement-Table_S8.xlsx-Table_S8-Unnamed_4
Caption: regulated genes obtained from GSE4597538. All gene lists used in this manuscript are in **Table S8**
Genes (135): IL23R IL22 LPAR6 GCNT1 CLC TRIM69 MYH7 TRAT1 RCBTB2 GADD45B TNIP3 APOE CDKN1C MSC RASSF4 OLIG3 CXCL11 ADGRG1 GPR174 TUBB2B GLIPR1 FRMD4B OSM SLC35F3 IFI44 CXCL10 TSPAN33 TNFSF10 GPR55 NUCB2 MAMLD1 CXCL9 GADD45G COMMD3-BMI1 HES4 CAVIN3 CSF2 DMD IL21 IGSF3 CYP1B1 TMCC2 BOLA2 ID2 ETV7 LRRN3 GJB2 TNFSF13B SPP1 GBP1 MYH6 TRABD2A LMNA IL12RB2 STAT1 GPR87 TAC1 HDIP1 NR4A3 CD48 PTP4A3 LIF IL3 CHRM4 ASB9 IL26 TASL CHI3L1 TWIST1 IL1B TMEM200A IL17A SAXO6 GPR171 MTCL3 ASCL2 DACT3 H4C11 KIAA1671 HCAR3 CTNNAL1 DHRS2 PLD6 XIRP1 HBD SERF1A SCN1B NEURL3 PIR GP1BA FSCN1 IFNG GBP6 GNG8 IRAG2 AMH GJB6 EIF3CL STEAP4 CCL19 CD70 CASP1 IL9 TUBB2A HOPX SHF TNFSF9 CTSH MEOX1 WFIKKN1 RGS1 AHRR TAGLN3 IL27 GBP5 MARCKS LY6H CLEC2B PIK3CG DNAJC12 FUT7 CAMK1D CST7 FABP5 CRABP2 VIM DNAJC6 NCS1 TAGAP APOBEC3B HAVCR2 IHH IL7R SH2D1A UQCRHL

Column: EMS137571-supplement-Table_S8.xlsx-Table_S8-Unnamed_5
Caption: regulated genes obtained from GSE4597538. All gene lists used in this manuscript are in **Table S8**
Genes (792): IER5L FBLN1 ERGIC1 DUSP22 TOP1 CD47 CRYBG3 CKS2 SEMA7A PFKP MRPL33 TMBIM6 IPO11 EIF4E COL15A1 RAB26 PDCD1LG2 CYSLTR2 PSMA7 LARP4 GAS2L3 EPRS1 ABCB1 HIVEP1 MAPK6 KPNA2 AKR1E2 RAPH1 HCFC1 CYP11A1 RNASEH2B SUV39H1 B4GALT5 CTSZ TMT1A ALPK2 OAS3 TUBB LONRF3 PIM1 KEAP1 HROB H3C7 ZNHIT3 MDFIC BCAT1 PTPN2 ARPC3 TJP2 ELL2 ETV6 CST7 IFNGR1 EYA2 UCP2 IRGM EIF3B PPP2R3A CD44 PSMA2 ASIP AFG2A TMEM209 LIG1 CCDC102A MBOAT1 CHST12 C4orf46 RNF125 LPIN2 ACTR2 SSB KCTD9 TNFAIP3 RHBDD3 SEC61B PKIB ST3GAL2 BCL2 CASP8AP2 MRPS28 NAP1L1 FABP5 GPR68 NIBAN2 ATF1 TMEM205 NEDD4 NDC80 WEE1 ACTB CISH NDFIP1 RAB8B SLC22A15 GRN SLC19A2 IL21R HDAC7 MDH1 RAB19 CDC42 XKR5 MLKL SDF2L1 H2BC15 BNIP3 POP7 TNFAIP8 GATA3 SGK1 UXS1 IL4R IL1RN ZMIZ1 CHEK1 EEIG2 CBFB PPP5C IL10 ZNF473 PTPN1 PGK1 TNFSF4 DYRK3 GABPB1 PKP2 CHSY1 QSOX2 GNPTAB CENPM XRCC6 NPTN PTMA ERI1 ZBP1 HIP1 ICA1 ARHGAP11A PRNP CD2 CD69 ZRANB3 ABCB6 FHL2 ADK RAB27A GLB1 CAPNS1 FGL2 CTNNA1 LIN54 MASTL CYB5B ARPC4 JAZF1 ELMO2 MYC SREBF2 SLC37A2 XDH ERCC6L ATL2 MAD1L1 PPP1R16B NPAS2 PROCR ACTR3 INSIG1 PLA2G12A SLC30A4 SH3BGRL3 HIPK2 RNH1 RBL1 TBC1D7 CDC7 PLSCR1 KLF6 CS PLAGL2 P4HA1 RPIA FADS2 SLC39A4 GPR83 TNFSF10 CAPZA2 MYL6 P2RX7 CLTC ARHGAP21 MYO5A IPO5 WDR59 REEP3 LGALS3BP SERPINE2 ISY1 KLF10 VDAC2 SPRED1 GJA5 C21orf91 PRR13 B4GALT4 PLXDC1 ATP9A LRRC49 DUSP10 URB2 PSMB7 TMEM37 AHR GLIPR2 PML XBP1 PSME2 GARIN3 FBXO30 S100A4 GPC1 MAN2A1 DUSP5 INTS10 CPPED1 TNP2 NME1 MBOAT2 ACO2 ATP13A3 CCDC77 CLIC4 HINT1 BCL2L1 REXO2 SLC3A2 LTA MBD4 APOBEC3B ENAH SMARCA5 ACVR1 ADORA3 PPME1 THY1 EEIG1 ATXN7L1 PFDN1 SLC25A12 BATF3 INSRR ANP32A IER2 NAF1 KIF3A FKBP5 EIF5B EXOSC8 CXCL10 CCL1 COX5A EPCIP STAT1 C1QBP PPP1R14B NLRC5 DUSP6 KDELR2 MPEG1 RAP1A S100A3 OIT3 BLM FUT8 PTMS RAD18 OSBPL3 ANXA3 DNAJC2 POLD2 USP49 NCF2 HNRNPD MYOF FRMD4B NBEAL2 BMP2K LYST KCNK5 IDH1 TACC2 SRGN PSMD12 CRYL1 ZBTB38 BSG IL2RB PHGDH GAPDH CRADD PTPN7 DNAJC15 OSBPL1A COMMD1 TAF4B FH VCP SAE1 PRDM1 DAPK2 FURIN HBEGF NARS1 DUSP2 ANP32B OXCT1 PSMA6 METAP2 RTN3 PREP FNDC3A MRPL13 TMED10 TPM4 FCRL1 SNRNP40 HDGF DENND5A NDUFAB1 PRMT5 LPCAT3 POLD3 CHAF1B SNRPC TNFRSF9 IRF4 ARL6IP5 SH3BP2 POMP ENTPD1 CD274 SLCO4A1 CSRP2 BSPRY SUSD3 GIMAP7 RIOK1 CABLES1 SAMSN1 SKAP2 RILPL2 ACSL3 CWC15 TEX2 IL12RB1 HSPA8 CYFIP1 GBP4 HSPH1 ANAPC5 RUNX2 LRRC32 SHQ1 ALDH18A1 ASCC2 CDK2AP1 GMDS PPP3CC LGALS3 SRXN1 SLC2A1 XPNPEP1 NSMCE1 INSL3 SLAMF7 NEDD1 TMEM163 SYTL2 MGLL LDLR HSP90AB1 PLP2 TBC1D2 TMSB4Y IMPA2 RPP30 HEMK1 NFIL3 TASL C9orf85 CXCR6 LIF SOCS1 LMNA LAIR1 PPA1 TGFBR3 NQO1 PACSIN2 GBP5 TUBA1C KYNU SEPHS2 CANX TBKBP1 CTPS1 ILF2 CA5B KIF2C PPIH PSMB6 SLC39A14 TXN RXRA RTKN2 LRRC8C NT5DC2 H4C14 N4BP1 CCR4 NSMCE2 CNDP2 SNRPD3 NEK6 LRRC8D EIF2B3 CDKN1A NIPA2 TNFRSF8 PDLIM7 F2RL2 PSMA5 BIRC3 TNFSF11 SACK1G RUNDC3B PSMA1 DDX11 LPGAT1 EOMES RBBP7 HIC1 RANGAP1 HCLS1 FKBP1A PSMD1 ITGAV GNG12 NAB1 ATXN1 SDC4 LBR SMARCC1 AHCY STAT3 UBAP2 GPNMB MTHFD1L CYSLTR1 CALM1 HDLBP ADAM9 MAPKAPK2 ANGPTL4 ASB2 MCM6 E2F2 GLRX PCGF5 TPST1 EGR2 NDRG1 PRR5L GPT2 NUP160 TARS1 GPHN EFHD2 PSMD14 CCND2 FTSJ3 CBX5 VAV2 GINS1 H3C1 RUMY1 GGT7 RPS20 TPM3 HLA-DMA E2F3 GADD45B EZH2 SCPEP1 MAPKAPK3 CSRNP1 CASS4 PIK3CG NAMPT PSME3 TXNRD1 TBC1D1 AEBP2 PDSS1 NET1 HK2 DENND4C VPS29 SLC39A8 NFKB1 CD80 CAPSL LANCL3 STXBP1 MAP2K3 SLCO3A1 GSTCD PLXDC2 STK39 HSPBP1 ITGB3 MYO1F SCD ITGB1 NPHP4 PGAM1 TNFSF8 TNFSF14 AP2M1 CASP1 DCK IL10RA FGF2 TIGIT SRGAP2 KCNQ5 SMYD3 PPIA IL15RA H2AC7 UBL3 AZIN1 RGS1 ESCO2 ITPR1 YWHAG DISC1 ALCAM ALDOA AK2 SETBP1 B2M RCC1 ENPP1 IL12RB2 CELSR1 CREM H3C11 IQGAP1 PERP CDK6 KCNA3 LGALS1 NUDT4 GPI ISG20 P2RY14 UHRF1 TRIB3 LRP8 MYO6 SEMA4A CETN3 MAFF U2AF1 F2R BAZ1B LDHA BST2 TRIM37 EEA1 ATP10A CCND3 FAM110A ELMO1 DARS1 CCDC50 UBA1 TRDMT1 TNFSF13B KLHL25 ATP6V1A PDGFB MAGOHB TIMM23 IL2RA FAM111A ACOT7 OPA3 CELA1 LCP1 LARP1 RAD23B HSPD1 RBPJ DNMT1 LAG3 MIX23 SLC1A4 TRIB1 OR2V1 TNK2 CHST11 TRIM16 H4C15 GOT1 TNIP3 LSM2 ZWINT G3BP1 H4C6 RALGDS TOMM40 SLC25A10 HSPA4 PSMB4 CORO1C DDIT4 EXTL1 MAPRE2 CKB JUN TMEM41B RSAD2 SESN2 SLA RNF19B USP14 MT1X GLIPR1 HAVCR2 GPR55 SPIRE1 GAP43 RPS6KA5 RAN ARF6 ATP2A2 ANXA4 PKP4 NIBAN1 UCK2 SMYD5 CCR9 ACVRL1 PLEKHA2 CDV3 DCTPP1 BATF SEPHS1 UBE2V1 CLCN3 NEB GFOD1 FOS TSLIG3B ZBTB46 CCT3 TUBA4A ITPRIPL1 ALOX5AP BCL3 JUNB CORO2A RHEB PSMB2 MRPL16 NXN ZWILCH TRAT1 RNF157 PSMC3 LMNB1 RHBDF2 PSMD7 ACTA2 H3C12 LRRC8B MYO18A KNTC1 CD36 NOP2 SLC7A11 PTPN3 SMC3 NUP54 TSPAN4 IL18RAP PFN1 KIF14 UBE2Z MELK EGLN3 LMAN1 GPRIN3 COBLL1 NEIL3 COMMD10 KLHDC4 PTPN9 LITAF CXCR3 MYL4 ANKLE1 VCL SLC15A3 TOX2 CNN3 PC GAS2 PRIM2 HSPA9 TXNL1 RPL3 HIVEP3 TTC39C S100A10 HIP1R KIF20A ITK PPARG C9orf152 VIM MFSD6 MTBP THEMIS PRDX1 MAP3K8 SLC7A5 GHITM TMPO PTGER4 GPR183 ACSL4 PTPRS SEMA4D SERPINB9 MALT1 CASP3 NCOA7 IQGAP2 IL20RB PLCG2 TNFRSF10A CSE1L REPIN1 GSR TMEM140 PLOD2 TAGAP IRF8 MSH5 ABCC1 MXD3 LAMC1 ASS1 TMEM109 PSMA3 ATF6 BRCA1 PANX1 DCLK2 ARID5A CAPG ATAD2 RRM2 PNP NUP93 SLC7A1 SOCS2 GADD45G GPX1 ARID3A PLAC8 DNAJC6 SGMS1 RPSA NR4A3 OSM DUSP14 EIF4EBP1

Column: EMS137571-supplement-Table_S8.xlsx-Table_S8-Unnamed_6
Caption: regulated genes obtained from GSE4597538. All gene lists used in this manuscript are in **Table S8**
Genes (529): KIAA0825 TBC1D9 APOBEC3C NKG7 H3C4 XRCC2 PRLR SKA3 H1-4 ITGB5 S100A16 GAS7 ANTKMT FREM2 EDARADD DLG3 BUB1 ANXA4 GLRX2 H4C8 NPNT DSP ITPRIPL2 CDCA5 H2BC15 CEP55 IL10 PACSIN1 DSCC1 PLS3 PEX2 NOTCH3 CHEK1 CENPA RAB38 GPATCH11 NCAPG NDC80 GCNT1 TOGARAM2 NUAK1 SLC7A2 GPRC5C IL18RAP CPNE5 CDCA3 SLC4A2 CDKN2C H1-3 PCTP CXCR6 ZNF821 DEPDC1 GALR2 MSC WDR62 ATP8B4 DLG5 GRAMD1B RIDA PERM1 RRAD KIAA1217 CX3CR1 MARCHF2 ZC3H12C KIF18A ADAP1 PRRX2 RDH10 CTIF POLE2 NUF2 POGLUT2 H2BC18 C1QL3 IGFBP2 LSP1 SMOX HMGB2 MPST E2F1 CDK19 KIF20A H2AC11 SULF2 H2AC21 CPEB3 SLC2A8 EVA1B C12orf75 SGO1 AP1M2 DENND3 IRX3 HEATR5A MYO1E CDC20 H2BC13 SYT12 AGO4 AKIP1 KRT8 CA12 TOP2A P4HA2 HSPB8 TK1 RTP5 PRR11 KIF15 IRX5 SPHK1 ZEB2 AP1S1 SOX13 MYH14 DHFR DOCK1 S1PR5 BUB1B GZMB CREB3L2 ALDH6A1 HPS3 ADA CDT1 CDK1 SERPINE1 APOBEC3D TMTC1 DIAPH3 KIF11 HOPX TSPAN2 CPAP KCNA6 GFRA1 UBASH3B RAD51 GGH PTPRF H4C3 RGS3 HMOX1 PLCXD2 SEMA3C PRRG4 ATP9A PLK1 PBX1 EPCAM HOXB4 DDAH2 GALM PLEK RIPK3 ZWINT CDCA2 ORC1 CD300A ANLN POGLUT3 IPCEF1 CD80 HAVCR2 SLX1A KIFC1 GLDC SLC35G2 PLK4 CCDC167 H2AC7 GMNN TP53INP1 SORT1 HJURP PRKCQ C1orf21 PCYOX1L DLGAP5 MYBL2 INAVA APOBEC3H C3AR1 GRHL2 PLOD2 SYTL2 S100A4 NDRG3 KIFC3 MYO1F TFF1 POC1A ARID3A STING1 SH3RF2 APPL2 DTHD1 MELK APOBEC3B TEDC2 RNASEL KIF18B GBA2 MALRD1 SPC24 TMC6 KRT18 XCL2 SYNE1 MYO5C SH2D3C CARMIL3 RUMY2 NR1H3 CLSTN2 ETFB TOR4A PDK2 CTSC THBS1 CLCF1 MAD2L1 TP63 CDKN3 CLDN4 GET1 RWDD2B LAIR1 RHEBL1 LAIR2 SLC25A29 TTK PHTF2 BMPR1A LRRC45 AKR7A2 FAM111B PGPEP1 GSTZ1 SLFN12 SLC26A6 TBC1D31 UEVLD GREB1 HINT2 POLQ APOBR PBK FAM111A HAUS1 MAST3 CCR5 CDC45 ARHGAP18 CAPN1 CDC25A PAFAH2 FDXR PLEKHN1 CD72 SETBP1 TOM1L1 B3GALT4 FGFBP2 STC2 GOLPH3L PCGF6 ADCY1 ARFGEF3 TNFRSF12A NCAPG2 ARMC9 HASPIN H3C13 TSC22D4 AGAP1 GPR55 KIF14 GZMA PAQR4 ERBB3 DHRS2 XPNPEP2 TPX2 CDKN2A METRNL H2AC20 PSTPIP1 SDC4 OBSL1 BSPRY SRD5A1 SAMD3 DRC9 IQGAP3 CEBPD ADGRG5 APOBEC3F ACTN4 TSPOAP1 MKI67 SERPINA3 C21orf58 SLC4A11 KCTD11 TRAIP GIPR H2AC13 EOMES RRM2 KRT19 TMEM273 TNFSF10 LGALS3 ATP2B4 SLA2 KITLG PDE1B GINS1 RUMY4 CDCA8 CCNA2 CRTAM NLRX1 PARD6B PHLDA3 SCRN1 SPDEF IGF2R CPPED1 C18orf54 KLRG1 FOXM1 ORAI2 ESCO2 ADPRH LAMTOR2 NECAB3 H3C15 IL26 ZSCAN9 E2F8 PLPP2 BIRC5 ILK OIP5 CCR2 CDC6 SPC25 DYNC2I2 E2F7 GTSE1 ESR1 TICRR CCNF ARL3 BRCA1 SHCBP1 HNRNPLL HROB FHOD1 TPD52L1 CD70 HAVCR1 CD4 SGCG LRP3 PRF1 S100A14 FANCA PRR5L SLC27A2 CCDC150 COL12A1 TFAP2C TMEM132A SKA1 GGT1 NPFF DTL UBE2T PITPNM1 PPP1R26 GNLY PKD2 HOXB6 WIPI1 TNFSF9 CKAP2L NTHL1 MZB1 KAT2B IRF5 KIF2C ECT2 MLPH H1-2 USP28 NUSAP1 SEMA3F CD276 LASP1 PKMYT1 JAKMIP1 KIF23 NSF ZNF101 H3C12 STIMATE-MUSTN1 VANGL1 MAF H1-5 PCLAF CD58 ST14 CDCA7 H2AC6 TROAP SLAMF7 NIBAN1 NEK2 RASEF SMAD7 PDCD1 ITGA5 SSH3 THYN1 TRAF3IP3 RAD51AP1 XCL1 FAM47E RET EXO1 SAPCD2 CCNB2 CDK5 CCDC28A PRR15L C16orf54 CENPF CST7 CIT TM7SF3 B3GAT1 YWHAH CD160 ARHGAP11A MYL6B MPG APOBEC3G EVC FGF22 BMPR2 TCF19 PHTF1 PLAAT3 AUTS2 TBX2 CLDND2 FANCI H3C14 INPP1 HR RMI1 PLOD1 CENPE PROB1 ARAP3 RUMY1 BIVM TSKU ASF1B LAG3 TMEM63C PARVB ASPM E2F2 CBX2 AURKB KIF4A SASH3 NABP2 SKA2 AGR2 DOK1 ZBED2 SHROOM3 PARPBP PRPSAP1 GPR153 KNL1 PPAN-P2RY11 HOXB3 RASGRP4 ZBTB7B NCF4 CLSPN SPR PPP1R3D GZMK IDH1 ACSL6 PERP PYHIN1 RNPEP PRC1 F2R UBE2C AFMID MCM10 BRIP1 ITGAL CXXC5 AKAP5 LATS2 CENPU EMP2 KANK3 RAB37 THSD4 FES SQOR IFNG NXPH4 GZMH RPS6KA1 NCEH1

Column: EMS137571-supplement-Table_S8.xlsx-Table_S8-Unnamed_7
Caption: regulated genes obtained from GSE4597538. All gene lists used in this manuscript are in **Table S8**
Genes (236): FLT1 MAN1C1 TCEA3 KIF1A MEGF6 SACK1F GNAI1 DPYSL4 DACT1 ZDBF2 GCSAM CLDN1 HSPA1B CXCL2 ADAMTS10 EGR1 RASA2 ADD2 FAM153A EPHB6 AKR1C1 TSLP HPGD NEXMIF HOOK1 DRD4 ZSWIM1 PCBP3 GGT7 JAM3 INSIG1 PNRC1 TMEM71 CACHD1 TNFSF15 C1orf162 DTX1 ARPP21 KCTD12 NRARP PPFIBP1 PAK1 FJX1 AEBP1 RND1 SESN3 GJB6 MYO15B APBA2 THAP2 CYSLTR1 LMO7 LY9 SPRY1 FER FHIT HIVEP1 SLC29A2 SPRY2 TRABD2A STK26 ANPEP ZNF250 DHCR7 CACNA1F ARHGAP32 CCND1 TAFA2 ZNF711 USP6NL ARHGEF10 INHBA AK5 ZNF629 PGAP1 CREB5 CXCL8 CXCL3 ARRDC4 RHOBTB3 LYPD3 ADGRE1 ZFYVE9 SHISA2 PRKAR2B TMEM52 THBD PTK2 AGRN MUC6 GCK KIFC2 ABLIM1 PLXDC1 SPSB1 ZSCAN18 IGF1R ITGAX CYTIP TFPI2 DISC1 CD55 NEDD4 GRIK5 PRRT4 SIRPB1 RASGRP3 KRT73 LRP6 OBSCN PALLD SLC16A10 AIF1 CCNG2 TRPM5 ARMCX2 LYZ SSBP2 PCSK5 IER3 SCML2 AKR1C3 CACNA1I PTGS2 MMP9 MAL MMP10 ANKRD55 UBE2E2 PRKCG SPTBN4 ACSS2 RASD2 STS EDAR PDCD4 PHLDB3 NME4 RIPK4 VIPR1 IL6 ALDH1A2 TCF4 INPP5A CBFA2T3 ARMCX1 HECW2 TP53BP2 PTGIR SLC15A3 DEPDC7 GNG8 TNK1 NKX3-1 NRXN2 TM4SF1 NLGN2 MYOM2 NOG CDC20B ZMAT1 SPART LEF1 CYSLTR2 CD7 UNC45B SH3RF3 LTA4H GPRASP1 TNFRSF21 SDK2 KLHL29 IL3RA TCF7L2 MPZL2 MYEOV KBTBD11 KCNJ15 IL1B SCML1 GPC2 FHIP1A RSAD2 MMP19 TNXB C9orf72 PFKFB2 LRP1 RRAGD RNF144A IFNGR2 ALS2CL HSPA1A MYO1B MICU3 TMEM131L TNFRSF10D RPS6KA2 ADTRP EPB41L3 LRRN1 C17orf107 NELL2 ZCWPW1 RETREG1 NPAS2 CFL2 CNKSR2 KLHL3 PRKN JAKMIP3 PLCL1 IGSF3 KRTAP5-1 KCNG3 ARMC12 CNN3 AKAP12 RBM11 EPHX2 PRG4 NRCAM KRT72 SLC7A11 TAF4B ZNF516 ZNF667 IKZF1 ACVR1C ZNF662 NFIX EREG FAM117B ZNF154 MAML3 FAM124A

Column: EMS137571-supplement-Table_S3.xlsx-Table_S3B-Unnamed_9
Caption: treatment, ~25000 and ~21000 H3K27Ac peaks were induced and repressed, respectively (Figs. 4c-d and **Table S3a**)
Genes (252): ARHGEF18 HIF1A RUNX1 PBX4 MAP4K4 ZC3H7A BORCS5 VOPP1 PABPC1 BMAL1 ACTN4 ARHGAP35 CAPZB ST6GAL1 PITPNA CD200 DNAJB12 NIFK CYTH4 DUSP5 TAF1B EPS8L3 S100A2 ST3GAL1 CD274 TRIB1 FAM107B SUPT20H ATXN1 KLF13 PTPRJ RYBP SLIRP ZFP36L2 LIMK2 CPEB2 CCND3 PRKCH DRC9 TBXAS1 TSPAN2 POMGNT2 ELMO1 RFT1 ELP3 RNF19B TTC22 UXS1 TTC13 SPOCK2 CARD11 IL10RA HIVEP2 BAG3 PLAAT4 PRKCE NFKBIA KSR1 SERPINB1 TNIP3 NR3C1 TMEM216 COL6A3 YWHAQ TMEM131L KIF21B SACK1C TENT5C HIVEP3 SREBF2 LAMTOR3 SNX29 PTPRA CD86 PLEKHO2 BACH2 ATP6V0A4 CCM2 MAF IL1R2 PRKCQ UHRF2 RORC DNAJC18 NF2 LIPC SATB1 STK38 TNFSF8 BMP8A EXOC2 MAP3K13 NCALD CRTAP APBB1IP ZNF395 DIS3L2 NFATC3 TRAF5 STAT3 HIRA MGAT1 RNF185 CTLA4 FAM53B KIF2A AKAP13 UPP1 STN1 FURIN PGS1 VPS37B FAM222B FOSL2 IQGAP2 APOL3 CD96 OXNAD1 RBPJ CRYGS IKZF1 EPAS1 PSPC1 DBNL MED26 CD38 KAT6A ST8SIA1 KDM7A STAMBP PIK3CD ZDHHC18 NINJ1 GLIPR2 DGLUCY TNFRSF8 WSB2 MCHR1 DUSP4 S100A16 ECE1 MBP CD247 RGS10 PARP8 FOXB1 SLC16A2 FOXP1 BCAT1 SMNDC1 UBE2D2 ODF1 CYFIP2 BCL2 WSB1 PRDM1 ZHX2 CDK5RAP2 CHD7 LRRFIP1 GSDMD DUSP16 ARSG B4GALT5 SIRPG GRAP2 INPP4A SEC14L1 BCL2L14 MTSS1 ITGAL SUSD6 ETS1 RCAN3 SMARCE1 ETV6 GAB3 MTMR12 TRIM35 COG3 PPP1R16B PLCL2 DUSP6 ODF2L ITGAM XPO6 IL2RB RNF157 TNRC6A JAKMIP1 RANBP3 ATP2B4 AMZ2 MPZL1 TC2N NAPSA FOXO1 NEK10 ITGA4 BCL2L1 SH3BP5 SHLD1 RAP1A PHTF2 BCLAF1 CREB1 IRAK2 RERE NAB1 ICAM2 ELL SLC25A25 GIMAP8 IAH1 ASB2 ENTPD7 CD6 TBX21 RAPGEF2 BTLA ELF4 MTF1 IL2RA RGS3 ELF1 SMG6 FBXO11 NXT1 B3GNT2 VDR EEIG1 ASCC1 XRCC5 SLC11A2 NFX1 CLIP1 SPATS2L TACC1 CCT7 SCYL2 TMPRSS6 MAPKAPK2 INPP5D ZNF506 EIF1 HSPA8 PMVK ZNF76 CDCA7L PITPNC1 GSPT1 HTRA4
